Gene lists read by software from the paper's tables and supplementary files (Rummagene). Names were converted to human gene symbols, whatever the organism studied; row order is not kept.

Genes (11): MAFF TGFBI G0S2 ADGRE3 RGS1 CX3CR1 CD24 CKS2 CEACAM8 DDIT4 CXCL8
Column: 41390_2021_Article_1620.nxml--Gene_symbol
Caption: to develop prognostic enrichment tools for sepsis involved a collaboration among three independent research groups**2**  Genes common to a community approach for identification of prognostic enrichment genes and the original working gene list for the PERSEVERE biomarkersCD24CEACAM8CKS2CX3CR1DDIT4EMR3G0S2IL8MAFFRGS1TGFBI

Paper: PMC8202042
